Gene lists read by software from the paper's tables and supplementary files (Rummagene). Names were converted to human gene symbols, whatever the organism studied; row order is not kept.

Genes (6): GAPDH KDM4D NANOG SOX2 SUV39H1 SUV39H2
Column: ijms-25-09215.nxml-Table_2-Gene

Paper: PMC11394725
